Paper: PMC9731920
Source: Rummagene, which extracts columns of genes from supplementary tables. Genes are given as human symbols even where the study used another organism, and not in the table's order.

Column: ECE3-12-e9602-s002.xlsx-Table_S11-Unnamed_2
Caption: sequencing from a single female specimen of Pleuronectes platessa from the Belt Sea (Table **S1**)  Table S1–S11  Click here for additional data file
Genes (395): A1CF, ABCA1, ABCB10, ABCC4, ABCG4, ABCG5, ABHD6, ABTB1, ACO2, ACSS2, ACTA1, ACVR2B, ADAM12, ADAMTS15, ADCY6, ADGRL1, ADGRV1, AGO2, AHCYL2, AIFM1, AKT3, ALDH3A2, ALX4, ANAPC13, ANKRD12, ANKRD50, ANKRD52, ANKRD54, ANO6, ANTXR1, ANXA6, AP1G1, APPL1, ARFGEF2, ARHGAP35, ARHGEF3, ARIH1, ARL2BP, ASPHD2, ASPNAT, ATL2, ATP1A1, ATP4A, ATP6V1D, B3GAT1, B3GLCT, BMP2, BNIP2, BOLA3, BRD2, BRIX1, C2CD2L, CABP1, CACNA1E, CACNB4, CAMK2G, CARMIL1, CASTOR2, CCDC80, CCN3, CCND2, CDK5R1, CERS5, CETN1, CFAP20, CHMP5, CHN1, CHRNA10, CHST15, CIAO2B, CMTR1, CNKSR2, CNN2, COQ8B, CORO2A, CPXM2, CSDC2, CSGALNACT2, CTBP2, CTNNB1, CYB5A, CYFIP1, CYTH2, DAPK2, DCHS1, DCLK2, DDX18, DDX39A, DDX47, DDX6, DENND1B, DENND5B, DERL1, DGAT2, DHX38, DIAPH2, DNAH7, DNAJB13, DNAJC21, DNAJC7, DNALI1, DNM1L, DOC2B, DOCK1, DOCK8, DPAGT1, DPF2, DPP9, DSCAML1, DSCC1, DUSP10, DVL1, DYNC2LI1, DYNLRB2, EGR3, EIF2S1, EIF4EBP2, ERC1, ESR2, ESYT2, EXT2, FAABTP, FABP7, FAM3A, FAM53B, FAT4, FBXL5, FBXO25, FERMT1, FGF13, FGF6, FHL1, FILIP1L, FKBP10, FLOT1, FOXJ3, FOXP4, FOXRED2, FREM2, FZD8, G3BP2, G6PD, GABRR3, GALNT6, GBA2, GJC1, GJD2, GLE1, GLIPR2, GMPR2, GNL2, GPAA1, GPAT4, GPER1, GPR26, GPR85, GRID1, GRIK3, GRIN2D, GRM3, GRWD1, GTF2E1, HEATR1, HEMK2, HINT1, HPRT1, IDH3G, IL17RD, INPP5F, INTS13, IPO9, ITGB3, JAG2, KAT5, KCNA4, KCNK3, KCNN3, KCTD6, KDM5A, KHDRBS3, KIF13A, KRT8, LENG8, LEPROTL1, LGI1, LPIN2, LRP1, LRRC61, LYSMD3, MAN2A2, MAPK8, MARCHF2, MAST1, MAST3, MBD3, MBLAC2, MBOAT7, MCM4, MCM5, MGRN1, MMP14, MMP17, MMP21, MORN4, MRPL13, MRPL14, MRS2, MSI1, MSTO1, MYH9, MYO1C, MYO1G, NAALADL1, NDUFV2, NEDD4L, NEMP1, NETO2, NEUROD2, NHLRC2, NIPA2, NKIRAS2, NMT1, NPRL2, NR1H3, NR2E3, NT5C3A, NT5DC2, NTN1, NUCB2, NXPH2, ODAD4, OLFM3, OPRK1, OPRM1, ORMDL2, OTUD7A, PALD1, PAN2, PAQR6, PCBD1, PCDH17, PCDH19, PCMTD1, PDE11A, PDE4D, PDIA4, PDLIM1, PGM3, PGM5, PGPEP1, PHF10, PHF5A, PHLPP2, PIK3C3, PIK3R2, PIM3, PITPNC1, PKD2, PKN1, PLEKHA1, POFUT4, POLR2H, POLR3E, PPM1B, PPM1D, PPM1G, PPM1H, PPP1CB, PPP1R8, PRELID3B, PRKAB1, PROX1, PRPF31, PRR5, PSMD7, PTDSS1, PTGES2, PTK2, PTPN14, PTPN6, PWP1, R3HDM2, RAB4A, RAB6A, RAB9B, RABEP1, RABGAP1, RABL3, RACGAP1, RAD23B, RANGAP1, RAP1B, RAP1GAP, RBCK1, RBFOX2, RBM25, RBMS2, RCC1L, RDH11, RGP1, RHBDF1, RHBDF2, RHOBTB2, RMND5B, RNF11, RNF41, ROBO2, RPS15, RPS9, RSPH3, RSPRY1, RYR1, SC5D, SEC23IP, SEMA3A, SEMA3D, SEMA5B, SGK1, SGPL1, SKAP2, SLC6A6, SLC7A2, SLC7A7, SLC7A8, SLC9A6, SLC9A7, SLIT1, SMARCA4, SMARCB1, SMIM13, SMIM36, SNAP91, SNTG1, SNX8, SPOCK2, SPTBN1, SRGAP1, SRP72, SSR4, STAC3, STAG2, STARD13, STARD3, STEAP4, STIM1, STRA6, STRIP2, STT3A, TAF7, TENM1, TENT5A, TESK2, THG1L, TIAL1, TIMM17A, TIMM44, TLK2, TOMM40, TPK1, TRAPPC5, TRIB2, TRPC4, TTYH3, TUBGCP5, TUSC2, TWF2, TXNRD2, TYRP1, U2AF2, UBE2N, UBE2V2, UCKL1, UCP2, UFM1, UNC13A, UNC45A, UPF1, UPF2, USO1, VAT1L, VAX2, VPS50, WDR75, WDR82, WNT11, WNT7B, WRNIP1, XKR8, YES1, ZBTB18, ZDHHC21, ZMYND10, ZNG1B, ZRANB1, ZSWIM6
